Paper: PMC8533364
Gene lists read by software from the paper's tables and supplementary files (Rummagene). Names were converted to human gene symbols, whatever the organism studied; row order is not kept.

Column: biomolecules-11-01423.nxml--Gene; biomolecules-11-01423.nxml--Unnamed_0
Caption: by collecting available o/e ratio information from gnomAD for synonymous, missense, and loss-of-function variants (**Table 2**)  Gene constraint analysis of synonymous variants, missense variants, and loss-of-function variants of the 19 human ALDH genes. Exp. SNVs (Expected Variant Counts); Obs. SNVs (Observed Variant Counts). The constraint metrics (o/e ratio) is defined as the ratio between Obs. SNPs and Exp. SNVs. The parenthesis shows the 90% confidence interval (CI) for each of the o/e value. Genes that are less tolerant to certain class of genetic variants (value of o/e ratio <0.60) are indicated in bold facesGeneALDH1A1ALDH1A2ALDH1A3ALDH18A1ALDH4A1ALDH3A2ALDH1L1ALDH3B1ALDH5A1ALDH6A1ALDH1L2ALDH2ALDH1B1ALDH9A1ALDH16A1ALDH7A1ALDH8A1ALDH3A1ALDH3B2
Genes (19): ALDH8A1 ALDH1A3 ALDH9A1 ALDH1B1 ALDH3A2 ALDH3A1 ALDH16A1 ALDH1L2 ALDH1A2 ALDH2 ALDH1A1 ALDH7A1 ALDH1L1 ALDH6A1 ALDH3B2 ALDH4A1 ALDH18A1 ALDH3B1 ALDH5A1
